Source: Rummagene, which extracts columns of genes from supplementary tables. Genes are given as human symbols even where the study used another organism, and not in the table's order.

Genes (5): YTHDC2, YTHDF2, YTHDC1, YTHDF1, YTHDF3
Column: Table_2.DOC-0-Group
Caption: of fever in patients with PTB (P = 0.044 and P = 0.027, respectively) (**Supplementary Table S2**)  Click here for additional data file

Paper: PMC9441624
